Gene lists read by software from the paper's tables and supplementary files (Rummagene). Names were converted to human gene symbols, whatever the organism studied; row order is not kept.

Genes (205): ACKR1, ADGRG5, ADH1B, ALOX5AP, ANKRD44, ARHGAP15, ARHGAP30, ATP8B4, BIN2, BLK, BTK, BTLA, CADM3, CASS4, CCL13, CCL14, CCL17, CCL19, CCR2, CCR4, CCR5, CCR6, CCR7, CD19, CD1A, CD1B, CD1C, CD1E, CD2, CD200R1, CD22, CD226, CD27, CD28, CD300LF, CD33, CD37, CD3E, CD3G, CD4, CD40LG, CD48, CD5, CD52, CD53, CD69, CD79A, CD79B, CD80, CD84, CHIT1, CLEC10A, CLEC12A, CLEC4A, CLEC7A, CNR2, COL6A5, COL6A6, COLEC12, CPA3, CR1, CRTAM, CSF2RB, CTLA4, CTSG, CX3CR1, CXCR5, CYSLTR1, CYSLTR2, CYTH4, CYTIP, DCANP1, DCN, DOCK2, DOCK8, DOK2, EGR2, EOMES, EVI2A, EVI2B, FCER1A, FCER2, FCN1, FCRL2, FCRL3, FCRLA, FLT3, FOLR2, GAPT, GAS7, GFRA1, GIMAP6, GIMAP8, GPR174, GPR34, GPR65, GZMK, HDC, HGF, HLA-DMB, HLA-DOA, HLA-DPA1, HLA-DPB1, HLA-DQA1, HLA-DQA2, HLA-DQB1, HLA-DQB2, HLA-DRA, HLA-DRB1, HLA-DRB5, HPGDS, ICOS, IGSF6, IKZF1, IKZF3, IL10RA, IL12RB1, IL16, IL5RA, IL7R, IRAG2, IRF4, IRF8, ITGA4, ITGAL, ITK, JAML, JCHAIN, KCNA3, KCNE1, KCNMA1, KLHL6, KLRB1, LAX1, LCP1, LILRA1, LILRA4, LILRB1, LSP1, LY86, LY9, MAP1LC3C, MFAP4, MNDA, MPEG1, MRC1, MS4A1, MS4A2, MS4A7, MZB1, NCKAP1L, NLRC4, P2RX1, P2RX7, P2RY10, P2RY12, P2RY13, P2RY8, PAX5, PIK3CG, PLD4, PLEK, PNOC, POU2AF1, PRKCB, PTGDR, PTGDS, PTPRC, RGS13, RTN1, S100B, SASH3, SCGB1A1, SCN2B, SCN7A, SFTPC, SH2D1A, SIGLEC6, SIGLEC8, SIT1, SLA, SLAMF1, SLAMF6, SPIB, SPN, STAP1, TAGAP, TESPA1, THEMIS, TIFAB, TIPE2, TLR10, TLR7, TMEM119, TNFRSF13B, TNFRSF17, TNFSF8, TPSAB1, TPSB2, TRAF3IP3, TRAT1, TREM2, TXLNB, WAS, WDFY4
Column: Table2.XLS-hubgene_score-Gene
Caption: Click here for additional data file

Genes (34): BTLA, CCL13, CCL19, CCR4, CD2, CD27, CD28, CD3E, CD3G, CD40LG, CD5, CD52, CNR2, CTLA4, CX3CR1, CXCR5, HLA-DMB, HLA-DOA, HLA-DPA1, HLA-DPB1, HLA-DQA1, HLA-DQA2, HLA-DQB1, HLA-DQB2, HLA-DRA, HLA-DRB1, HLA-DRB5, IL7R, ITGA4, ITGAL, P2RY12, P2RY13, PNOC, SPN
Column: Table2.XLS-mcode_hubgene-name; Table2.XLS-mcode_hubgene-shared_name; Table2.XLS-ge_and_hubgene_overlap-name; Table2.XLS-tcga-go-km验证22个-tcga-hubgene
Caption: Click here for additional data file

Genes (371): ABCA6, ABCD2, ABI3BP, ACSM5, ADAM19, ADAMDEC1, ADAMTS8, ADGRE1, ADGRF1, ADH1B, ADORA3, AIF1, AIM2, ALOX5, ALOX5AP, AMPD1, AOAH, AQP9, ARHGEF6, ATP8B4, BCL2A1, BHLHE41, BIN2, BLK, BTK, C1QA, C1QB, C3AR1, C5AR1, C7, CADM3, CASS4, CCL11, CCL13, CCL17, CCL18, CCL19, CCL21, CCL22, CCL23, CCL8, CCR1, CCR2, CCR4, CCR5, CCR6, CCR7, CCR8, CD14, CD163, CD180, CD19, CD1A, CD1B, CD1C, CD1E, CD2, CD209, CD22, CD226, CD27, CD28, CD300C, CD33, CD37, CD3E, CD3G, CD4, CD40LG, CD48, CD5, CD52, CD53, CD69, CD79A, CD79B, CD80, CD84, CD86, CEACAM21, CEACAM4, CH25H, CHIT1, CHRDL1, CILP, CLEC10A, CLEC4A, CLEC4E, CLEC5A, CLEC7A, CMKLR1, CNR2, COLEC12, CPA3, CPVL, CR1, CRTAM, CSF1R, CSF2RA, CSF2RB, CST6, CTLA4, CTSE, CTSG, CX3CR1, CXCL10, CXCL11, CXCL12, CXCL13, CXCL14, CXCL6, CXCL9, CXCR5, CYBB, CYRIA, CYSLTR1, CYSLTR2, CYTH4, CYTIP, DCN, DES, DHRS9, DMBT1, DOCK10, DOCK2, DOK2, DPEP2, DPT, EGR2, EPHB6, EVI2A, EVI2B, F13A1, FABP4, FCER1A, FCER1G, FCER2, FCGR1A, FCGR2A, FCGR2B, FCGR2C, FCMR, FCN1, FCRL2, FGD2, FGL2, FLI1, FLT3, FMO1, FMO2, FOLR2, FOXP3, FPR1, FPR2, FPR3, FUT7, FXYD1, FYB1, GAL3ST4, GAS7, GFRA1, GFRA2, GIMAP4, GIMAP6, GLIPR1, GPNMB, GPR183, GPR65, GPR68, GYPC, GZMK, HCK, HDC, HGF, HHLA2, HK3, HLA-DMB, HLA-DOA, HLA-DPA1, HLA-DPB1, HLA-DQA1, HLA-DQB1, HLA-DQB2, HLA-DRA, HPGDS, HS3ST3B1, HSD11B1, HTR7, ICOS, IGSF6, IKZF1, IKZF3, IL10, IL10RA, IL12RB1, IL13RA2, IL16, IL21R, IL2RA, IL5RA, IL7R, IRAG2, IRF4, IRF8, ITGA4, ITGAL, ITGAM, ITGB2, ITK, IVL, JCHAIN, KCNA3, KCNE1, KCNJ5, KCNK13, KCNMA1, KCNMB1, KLRB1, KRT5, L1CAM, LAIR1, LAPTM5, LAT2, LAX1, LCP1, LCP2, LILRA1, LILRA4, LILRA5, LILRA6, LILRB1, LILRB2, LILRB3, LILRB4, LILRB5, LSP1, LST1, LTA, LTF, LY86, LY9, LYZ, MAFB, MAP1LC3C, MARCO, MATK, MEOX1, MFAP4, MMP12, MMP3, MMP7, MMP9, MNDA, MRC1, MS4A1, MS4A2, MS4A4A, MS4A6A, MSC, MSR1, MT1M, NAV3, NCF1, NCF2, NCKAP1L, NLRP3, OGN, OLR1, P2RX1, P2RX7, P2RY10, P2RY13, PAX5, PDCD1LG2, PIK3CG, PIK3R5, PILRA, PLA2G2A, PLA2G2D, PLEK, PLXDC2, PLXNC1, PNOC, POU2F2, PPP1R16B, PPP2R2B, PRG4, PRKCB, PTAFR, PTGDR, PTGDS, PTGER4, PTGS1, PTPN22, PTPRC, PTPRO, PYHIN1, RARRES1, RASGRP2, RASSF2, RGS1, RGS13, RNASE2, RNASE6, ROS1, RTN1, S100B, SAMHD1, SAMSN1, SASH3, SCGB1A1, SCN2B, SCN7A, SELL, SELPLG, SFTPC, SH2D1A, SIGLEC1, SIGLEC5, SIGLEC6, SIGLEC7, SIGLEC8, SIGLEC9, SIRPA, SIRPB1, SIT1, SLA, SLAMF1, SLAMF7, SLAMF8, SLC1A3, SLC2A5, SLC2A9, SLC7A7, SLCO2B1, SPI1, SPIB, SPN, ST8SIA1, STAC, STAP1, SVEP1, TASL, TCF21, TCL1A, TDO2, TFEC, TLR4, TLR7, TLR8, TNC, TNFRSF13B, TNFRSF17, TNFRSF8, TNFRSF9, TNFSF8, TPSAB1, TPSB2, TPSD1, TRAF3IP3, TRAT1, TREM2, TRPV2, TYROBP, VCAM1, VNN2, VSIG4, WAS, WIPF1, ZBP1, ZEB2
Column: Table2.XLS-Geo_validated_prognostic_differ-Terms
Caption: Click here for additional data file

Genes (43): ADH1B, CCL19, CCR2, CCR7, CD180, CD19, CD1E, CD2, CD22, CD27, CD28, CD37, CD3G, CD40LG, CD79A, CD79B, CEACAM21, CLEC10A, CYSLTR1, FCMR, FCRL2, FMO2, FXYD1, GAS7, HLA-DQB1, IL16, IL7R, KCNA3, KLRB1, LY9, MFAP4, MS4A1, MS4A2, P2RY10, PRKCB, PTGDS, ROS1, SASH3, SLAMF1, STAP1, TPSAB1, TPSB2, TRAF3IP3
Column: Table2.XLS-tcga-go-km验证22个-gene; Table2.XLS-tcga-go_overlap_gene-Terms
Caption: Click here for additional data file

Genes (22): ADH1B, CD1E, CD2, CD27, CD28, CD40LG, CLEC10A, CYSLTR1, FMO2, HLA-DQB1, IL7R, KCNA3, KLRB1, LY9, MFAP4, MS4A1, MS4A2, P2RY10, PRKCB, STAP1, TPSAB1, TRAF3IP3
Column: Table2.XLS-tcga-go-km验证22个-kmpolotter验证; Table2.XLS-tcga-go-km验证22个-Unnamed_6
Caption: Click here for additional data file

Genes (8): CCL19, CD2, CD27, CD28, CD3G, CD40LG, HLA-DQB1, IL7R
Column: Table2.XLS-tcga-go-km验证22个-Unnamed_5
Caption: Click here for additional data file

Genes (282): ABCA6, ABCD2, ABI3BP, ACKR1, ACSM5, ADAMTS8, ADGRG5, ADH1B, ALOX5AP, AMPD1, ANKRD44, APOC2, ARHGAP15, ARHGAP30, ARHGEF6, ATP8B4, BIN2, BLK, BTK, BTLA, C16orf54, C7, CADM3, CASS4, CCDC170, CCL13, CCL14, CCL17, CCL19, CCR2, CCR4, CCR5, CCR6, CCR7, CD180, CD19, CD1A, CD1B, CD1C, CD1E, CD2, CD200R1, CD22, CD226, CD27, CD28, CD300LF, CD33, CD37, CD3E, CD3G, CD4, CD40LG, CD48, CD5, CD52, CD53, CD69, CD79A, CD79B, CD80, CD84, CEACAM21, CH25H, CHIT1, CHRDL1, CIBAR2, CLEC10A, CLEC12A, CLEC17A, CLEC4A, CLEC7A, CLMP, CNR2, COL6A5, COL6A6, COLEC12, CPA3, CPED1, CPLX2, CPNE5, CR1, CRTAM, CSF2RB, CTLA4, CTSG, CX3CR1, CXCR5, CYRIA, CYSLTR1, CYSLTR2, CYTH4, CYTIP, DCANP1, DCN, DCSTAMP, DMBT1, DNAJC5B, DOCK2, DOCK8, DOK2, DPEP2, EGR2, EOMES, EVI2A, EVI2B, FAM216B, FCER1A, FCER2, FCMR, FCN1, FCRL1, FCRL2, FCRL3, FCRL5, FCRLA, FDCSP, FGA, FGD2, FLT3, FMO2, FOLR2, FXYD1, GAPT, GAS7, GFRA1, GGTA1, GIMAP4, GIMAP6, GIMAP8, GPR174, GPR34, GPR65, GZMK, HDC, HGF, HLA-DMB, HLA-DOA, HLA-DPA1, HLA-DPB1, HLA-DQA1, HLA-DQA2, HLA-DQB1, HLA-DQB2, HLA-DRA, HLA-DRB1, HLA-DRB5, HPGDS, ICOS, IGSF6, IKZF1, IKZF3, IL10RA, IL12RB1, IL16, IL5RA, IL7R, INHA, IRAG2, IRF4, IRF8, ITGA4, ITGAL, ITGAM, ITK, JAML, JCHAIN, KBTBD8, KCNA3, KCNE1, KCNMA1, KLHL6, KLRB1, LAX1, LCP1, LCP2, LILRA1, LILRA4, LILRB1, LSP1, LST1, LTA, LY86, LY9, MAP1LC3C, MCEMP1, MEI1, MFAP4, MNDA, MPEG1, MRC1, MS4A1, MS4A2, MS4A7, NCKAP1L, NLRC4, NLRP3, NUGGC, OGN, P2RX1, P2RX7, P2RY10, P2RY12, P2RY13, P2RY8, PAX5, PIK3CG, PIK3R5, PLD4, PLEK, PNOC, POU2AF1, PPP1R16B, PPP2R2B, PRKCB, PTGDR, PTGDS, PTPRC, PTPRO, PYHIN1, RASGRP2, RASGRP4, RASSF2, RCSD1, RGS13, RHEX, ROS1, RSPO1, RTN1, RUBCNL, S100B, S100P, SAMD3, SASH3, SCGB1A1, SCIMP, SCN2B, SCN7A, SELPLG, SFTPC, SH2D1A, SIGLEC11, SIGLEC6, SIGLEC8, SIT1, SLA, SLAMF1, SLAMF6, SLC14A2, SLCO2B1, SNX20, SPIB, SPN, ST8SIA1, STAP1, TAGAP, TASL, TCF21, TESPA1, TFF1, THEMIS, TIFAB, TIPE2, TLR10, TLR7, TLR8, TMEM119, TMEM236, TMEM273, TNFRSF13B, TNFRSF17, TNFSF8, TPSAB1, TPSB2, TRAF3IP3, TRAT1, TREM2, TXLNB, WAS, WDFY4, ZEB2, ZNF831
Column: Table2.XLS-Sheet5-TCGA
Caption: Click here for additional data file

Genes (59): ADGRF1, ADH1B, CCL19, CCR2, CCR7, CD163, CD180, CD19, CD1E, CD2, CD22, CD27, CD28, CD37, CD3G, CD40LG, CD79A, CD79B, CEACAM21, CLEC10A, CLEC4E, CST6, CXCL11, CXCL14, CYSLTR1, DES, FABP4, FCMR, FCRL2, FMO2, FOXP3, FXYD1, GAS7, GYPC, HHLA2, HLA-DQB1, IL16, IL7R, KCNA3, KLRB1, L1CAM, LY9, MFAP4, MMP12, MS4A1, MS4A2, P2RY10, PRKCB, PTGDS, ROS1, SASH3, SELL, SLAMF1, SLC2A5, STAP1, TPSAB1, TPSB2, TRAF3IP3, VSIG4
Column: Table2.XLS-Sheet5-GSE68465
Caption: Click here for additional data file

Genes (1375): A2M, ABCC4, ACKR1, ACKR2, ACKR3, ACKR4, ACO1, ACTA1, ACTG1, ACVR1B, ACVR1C, ACVR2A, ACVR2B, ACVRL1, ADA2, ADAR, ADCYAP1R1, ADIPOQ, ADIPOR1, ADIPOR2, ADM, ADM2, ADRB1, ADRB2, ADRM1, AEN, AGER, AGRP, AGT, AGTR1, AGTR2, AHNAK, AIMP1, AKT1, AKT2, AKT3, ALB, AMBN, AMELX, AMH, AMHR2, ANGPT1, ANGPT4, ANGPTL1, ANGPTL2, ANGPTL3, ANGPTL4, ANGPTL5, ANGPTL6, ANGPTL7, ANOS1, ANXA6, AP3B1, APLN, APLNR, APOBEC3A, APOBEC3C, APOBEC3F, APOBEC3G, APOBEC3H, APOD, APOH, APOM, AQP9, AR, ARAF, AREG, ARG2, ARRB1, ARTN, AVP, AVPR1A, AVPR1B, AVPR2, AZGP1, AZU1, B2M, BACH2, BCL10, BCL3, BDNF, BECN1, BID, BIRC5, BLNK, BMP1, BMP10, BMP15, BMP2, BMP3, BMP4, BMP5, BMP6, BMP7, BMP8A, BMP8B, BMPR1A, BMPR1B, BMPR2, BPHL, BPI, BPIFA1, BPIFA2, BPIFA3, BPIFB1, BPIFB2, BPIFB3, BPIFB4, BPIFB6, BPIFC, BRAF, BRD8, BST2, BTC, BTK, C3, C3AR1, C5, C5AR1, C5AR2, C8G, CACYBP, CALCA, CALCB, CALCR, CALCRL, CALR, CAMP, CANX, CARD11, CASP3, CAT, CBL, CBLB, CBLC, CCK, CCL1, CCL11, CCL13, CCL14, CCL15, CCL16, CCL17, CCL18, CCL19, CCL2, CCL20, CCL21, CCL22, CCL23, CCL24, CCL25, CCL26, CCL27, CCL28, CCL3, CCL3L1, CCL3L3, CCL4, CCL4L1, CCL4L2, CCL5, CCL7, CCL8, CCN1, CCN2, CCN3, CCR1, CCR10, CCR3, CCR4, CCR5, CCR6, CCR7, CCR8, CCR9, CCRL2, CD14, CD19, CD1A, CD1B, CD1C, CD1D, CD1E, CD209, CD22, CD244, CD247, CD28, CD320, CD3D, CD3E, CD3G, CD4, CD40, CD40LG, CD48, CD70, CD72, CD74, CD79A, CD79B, CD81, CD86, CD8A, CD8B, CDC42, CDH1, CDK4, CDNF, CELA1, CER1, CETP, CGA, CGB1, CGB2, CGB3, CGB5, CGB7, CGB8, CHGA, CHGB, CHIT1, CHP1, CHP2, CHUK, CIITA, CKLF, CLCF1, CLDN4, CLEC11A, CLEC4M, CMA1, CMKLR1, CMTM1, CMTM2, CMTM3, CMTM4, CMTM5, CMTM6, CMTM7, CMTM8, CNTF, CNTFR, COLEC10, COLEC12, CORT, CR2, CRABP1, CRABP2, CREB1, CRH, CRHR1, CRHR2, CRIM1, CRIPTO, CRIPTO3, CRLF1, CRLF2, CRLF3, CRP, CSF1, CSF1R, CSF2, CSF2RA, CSF2RB, CSF3, CSF3R, CSH1, CSH2, CSHL1, CSK, CSPG5, CSRP1, CST4, CTF1, CTLA4, CTSB, CTSE, CTSG, CTSL, CTSS, CX3CL1, CX3CR1, CXCL1, CXCL10, CXCL11, CXCL12, CXCL13, CXCL14, CXCL16, CXCL17, CXCL2, CXCL3, CXCL5, CXCL6, CXCL8, CXCL9, CXCR1, CXCR2, CXCR3, CXCR4, CXCR5, CXCR6, CYBB, CYLD, CYSLTR1, CYSLTR2, DAXX, DCD, DCK, DDX17, DEFA1, DEFA1B, DEFA3, DEFA4, DEFA5, DEFA6, DEFB1, DEFB103A, DEFB103B, DEFB104A, DEFB104B, DEFB105A, DEFB105B, DEFB106A, DEFB106B, DEFB107A, DEFB107B, DEFB108B, DEFB110, DEFB112, DEFB113, DEFB114, DEFB115, DEFB116, DEFB118, DEFB119, DEFB121, DEFB123, DEFB124, DEFB125, DEFB126, DEFB127, DEFB128, DEFB129, DEFB130A, DEFB130B, DEFB131A, DEFB131B, DEFB132, DEFB134, DEFB135, DEFB136, DEFB4A, DEFB4B, DES, DHX58, DKK1, DLL4, DMBT1, DUOX1, DUOX2, EBI3, ECD, ECPAS, EDN1, EDN2, EDN3, EDNRA, EDNRB, EED, EGF, EGFR, EIF2AK2, ELANE, ELAVL1, ELN, ENDOU, ENG, EPGN, EPO, EPOR, EPPIN, ERAP1, ERAP2, EREG, ESM1, ESR1, ESR2, ESRRA, ESRRB, ESRRG, F2R, F2RL1, FABP12, FABP2, FABP3, FABP4, FABP5, FABP6, FABP7, FABP9, FAM3B, FAM3C, FAM3D, FAS, FASLG, FCER1G, FCGR2B, FCGR3A, FCGR3B, FCGRT, FCN2, FGA, FGF1, FGF10, FGF11, FGF12, FGF13, FGF14, FGF16, FGF17, FGF18, FGF19, FGF2, FGF20, FGF21, FGF22, FGF23, FGF3, FGF4, FGF5, FGF6, FGF7, FGF8, FGF9, FGFR1, FGFR2, FGFR3, FGFR4, FGFRL1, FGR, FIGNL2, FLT1, FLT3, FLT3LG, FLT4, FOS, FPR1, FPR2, FSHB, FSHR, FURIN, FYN, GAL, GALP, GALR2, GALR3, GAST, GBP2, GCG, GCGR, GDF1, GDF10, GDF11, GDF15, GDF2, GDF3, GDF5, GDF6, GDF7, GDF9, GDNF, GFAP, GH1, GH2, GHR, GHRH, GHRHR, GHRL, GHSR, GIP, GIPR, GKN1, GLP1R, GLP2R, GMFB, GMFG, GNAI1, GNLY, GNRH1, GNRH2, GNRHR, GPER1, GPHA2, GPHB5, GPI, GPR17, GPR32, GPR33, GRAP2, GRB2, GREM1, GREM2, GRK2, GRN, GRP, GSK3B, GUCA2A, GZMB, HAMP, HBEGF, HCK, HCST, HDAC1, HDGF, HDGFL3, HFE, HGF, HJV, HLA-A, HLA-B, HLA-C, HLA-DMA, HLA-DMB, HLA-DOA, HLA-DOB, HLA-DPA1, HLA-DPB1, HLA-DQA1, HLA-DQA2, HLA-DQB1, HLA-DRA, HLA-DRB1, HLA-DRB3, HLA-DRB4, HLA-DRB5, HLA-E, HLA-F, HLA-G, HMGB1, HMOX1, HNF4A, HNF4G, HRAS, HRG, HSP90AA1, HSP90AB1, HSPA1A, HSPA1B, HSPA1L, HSPA2, HSPA4, HSPA5, HSPA6, HSPA8, HTN1, HTN3, HTR1A, HTR3A, HTR3B, HTR3C, HTR3D, HTR3E, IAPP, ICAM1, ICAM2, ICOS, IDO1, IFI30, IFIH1, IFITM1, IFNA1, IFNA10, IFNA13, IFNA14, IFNA16, IFNA17, IFNA2, IFNA21, IFNA4, IFNA5, IFNA6, IFNA7, IFNA8, IFNAR1, IFNAR2, IFNB1, IFNE, IFNG, IFNGR1, IFNGR2, IFNK, IFNL1, IFNL2, IFNL3, IFNLR1, IFNW1, IGF1, IGF1R, IGF2, IGF2R, IGH, IGK, IGL, IKBKB, IKBKE, IKBKG, IL10, IL10RA, IL10RB, IL11, IL11RA, IL12A, IL12B, IL12RB1, IL12RB2, IL13, IL13RA1, IL13RA2, IL15, IL15RA, IL16, IL17A, IL17B, IL17C, IL17D, IL17F, IL17RA, IL17RB, IL17RC, IL17RD, IL17RE, IL18, IL18R1, IL18RAP, IL19, IL1A, IL1B, IL1R1, IL1R2, IL1RAP, IL1RN, IL2, IL20, IL20RA, IL20RB, IL21, IL21R, IL22, IL22RA1, IL22RA2, IL23A, IL23R, IL24, IL25, IL26, IL27, IL27RA, IL2RA, IL2RB, IL2RG, IL3, IL31, IL31RA, IL32, IL33, IL33R, IL34, IL36A, IL36B, IL36G, IL36R, IL36RN, IL37, IL38, IL3RA, IL4, IL4R, IL5, IL5RA, IL6, IL6R, IL6ST, IL7, IL7R, IL9, IL9R, ILK, INHA, INHBA, INHBB, INHBC, INHBE, INPP5D, INS, INS-IGF2, INSL3, INSL4, INSL5, INSL6, INSR, IREB2, IRF1, IRF3, IRF5, IRF7, IRF9, ISG15, ISG20, ISG20L2, ITGAL, ITGAV, ITGB2, ITK, JAG1, JAG2, JAK1, JAK2, JUN, JUND, KCNH2, KDR, KIR2DL1, KIR2DL2, KIR2DL3, KIR2DL4, KIR2DL5A, KIR2DS1, KIR2DS3, KIR2DS4, KIR2DS5, KIR3DL1, KIR3DL2, KIR3DL3, KITLG, KL, KLKB1, KLRC1, KLRC2, KLRC3, KLRC4, KLRD1, KLRK1, KNG1, KRAS, LACRT, LALBA, LANCL1, LAT, LBP, LCK, LCN1, LCN10, LCN12, LCN15, LCN2, LCN6, LCN8, LCN9, LCNL1, LCP2, LEAP2, LECT2, LEFTY1, LEFTY2, LEP, LEPR, LGMN, LGR4, LGR5, LGR6, LHB, LHCGR, LIF, LIFR, LILRB3, LIMS1, LMBR1, LMBR1L, LOC102723407, LOC102724971, LPA, LRP1, LRSAM1, LTA, LTB, LTB4R, LTB4R2, LTBP1, LTBP2, LTBP3, LTBP4, LTBR, LTF, LYN, LYZ, MALT1, MANF, MAP2K1, MAP2K2, MAP3K14, MAP3K8, MAPK1, MAPK14, MAPK3, MAPK8, MAPT, MARCO, MASP1, MASP2, MAVS, MBL2, MC1R, MC2R, MC3R, MC4R, MCHR1, MCHR2, MDK, MET, MIA, MICA, MICB, MIF, MLN, MLNR, MMP12, MMP9, MPL, MPO, MR1, MSR1, MSTN, MTNR1A, MTNR1B, MUC4, MUC5AC, MX1, MX2, MYDGF, NAMPT, NCK1, NCK2, NCOR2, NCR1, NCR2, NCR3, NDP, NDRG1, NEDD4, NENF, NEO1, NFAT5, NFATC1, NFATC2, NFATC3, NFATC4, NFKB1, NFKBIA, NFKBIB, NFKBIE, NFKBIZ, NFYA, NFYB, NFYC, NGF, NGFR, NLRX1, NMB, NMBR, NOD1, NOD2, NODAL, NOS1, NOS2, NOX1, NOX3, NOX4, NOX5, NPFF, NPPA, NPPB, NPPC, NPR1, NPR3, NPY, NR0B1, NR0B2, NR1D1, NR1D2, NR1H2, NR1H3, NR1H4, NR1I2, NR1I3, NR2C1, NR2C2, NR2E1, NR2E3, NR2F1, NR2F2, NR2F6, NR3C1, NR3C2, NR4A1, NR4A2, NR4A3, NR5A1, NR5A2, NR6A1, NRAS, NRG1, NRG2, NRG3, NRG4, NRP1, NRP2, NRTN, NTF3, NTF4, NTS, NUDT6, OAS1, OASL, OBP2A, OBP2B, OGFR, OGN, OLR1, OPRD1, OPRK1, OPRL1, OPRM1, ORM1, ORM2, OSGIN1, OSM, OSMR, OSTN, OXT, OXTR, PAEP, PAK1, PAK2, PAK3, PAK4, PAK5, PAK6, PCSK1, PCSK2, PDCD1, PDF, PDGFA, PDGFB, PDGFC, PDGFD, PDGFRA, PDGFRB, PDGFRL, PDIA2, PDIA3, PDK1, PDYN, PENK, PF4, PF4V1, PGC, PGF, PGLYRP1, PGLYRP2, PGLYRP3, PGLYRP4, PGR, PGRMC2, PI15, PI3, PIK3CA, PIK3CB, PIK3CD, PIK3CG, PIK3R1, PIK3R2, PIK3R3, PIK3R5, PLA2G2A, PLAAT4, PLAU, PLAUR, PLCG1, PLCG2, PLSCR1, PLTP, PLXNA1, PLXNA2, PLXNA3, PLXNA4, PLXNB1, PLXNB2, PLXNB3, PLXNC1, PLXND1, PMCH, PML, PMP2, PNOC, POMC, PPARA, PPARD, PPARG, PPBP, PPIA, PPP3CA, PPP3CB, PPP3CC, PPP3R1, PPP3R2, PPP4C, PPY, PRDX1, PRDX2, PRF1, PRKCA, PRKCB, PRKCG, PRKCQ, PRL, PRLH, PRLHR, PRLR, PROC, PROCR, PROK1, PROK2, PRTN3, PSMB8, PSMC1, PSMC2, PSMC3, PSMC4, PSMC5, PSMC6, PSMD1, PSMD10, PSMD11, PSMD13, PSMD14, PSMD2, PSMD3, PSMD4, PSMD5, PSMD6, PSMD7, PSMD8, PSME1, PSME2, PSME3, PSPN, PTAFR, PTGDR, PTGDR2, PTGDS, PTGER1, PTGER2, PTGER3, PTGER4, PTGFR, PTGS2, PTH, PTH1R, PTH2, PTH2R, PTHLH, PTK2, PTK2B, PTN, PTPN11, PTPN6, PTPRC, PTX3, PYY, QRFP, R3HDML, RABEP1, RABEP2, RAC1, RAC2, RAC3, RAET1E, RAET1G, RAET1L, RAF1, RARA, RARB, RARG, RASGRP1, RASGRP3, RBP1, RBP2, RBP4, RBP5, RBP7, REG1A, REG3G, RELA, RELB, RETN, RETNLB, RFX5, RFXANK, RFXAP, RHOA, RIGI, RLN1, RLN2, RLN3, RNASE2, RNASE3, RNASE7, RNASEL, ROBO1, ROBO2, ROBO3, RORA, RORB, RORC, RSAD2, RXFP1, RXFP2, RXFP3, RXRA, RXRB, RXRG, S100A1, S100A10, S100A11, S100A12, S100A13, S100A14, S100A16, S100A2, S100A3, S100A5, S100A6, S100A7, S100A7A, S100A8, S100A9, S100B, S100G, S100P, S100Z, S1PR1, S1PR2, SAA1, SAA2, SBDS, SCG2, SCGB3A1, SCT, SCTR, SDC1, SDC2, SDC3, SDC4, SECTM1, SEM1, SEMA3A, SEMA3B, SEMA3C, SEMA3D, SEMA3E, SEMA3F, SEMA3G, SEMA4A, SEMA4B, SEMA4C, SEMA4D, SEMA4F, SEMA4G, SEMA5A, SEMA5B, SEMA6A, SEMA6B, SEMA6C, SEMA6D, SEMA7A, SEMG1, SEMG2, SEPTIN7, SERPINA3, SERPIND1, SFTPA1, SFTPA2, SFTPD, SH2D1A, SH2D1B, SH3BP2, SHC1, SHC2, SHC3, SHC4, SKIC2, SLC10A2, SLC11A1, SLC22A17, SLC29A3, SLC40A1, SLIT1, SLIT2, SLPI, SLURP1, SOCS1, SOCS3, SOD1, SORT1, SOS1, SOS2, SP1, SPAG11A, SPAG11B, SPINK5, SPP1, SRC, SST, SSTR1, SSTR2, SSTR5, STAB2, STAT1, STAT3, STC1, STC2, STING1, SYK, SYTL1, TAC1, TACR1, TAFA1, TAFA2, TAFA3, TAFA4, TAFA5, TANK, TAP1, TAP2, TAPBP, TAPBPL, TBK1, TCF7L2, TCHHL1, TEC, TEK, TFR2, TFRC, TG, TGFA, TGFB1, TGFB2, TGFB3, TGFBR1, TGFBR2, TGFBR3, THBS1, THPO, THRA, THRB, TIE1, TINAGL1, TK2, TKFC, TLR1, TLR2, TLR3, TLR4, TLR7, TLR8, TMPRSS6, TMSB10, TMSB15A, TMSB15B, TMSB4X, TMSB4Y, TNC, TNF, TNFAIP3, TNFRSF10A, TNFRSF10B, TNFRSF10C, TNFRSF10D, TNFRSF11A, TNFRSF11B, TNFRSF12A, TNFRSF13B, TNFRSF13C, TNFRSF14, TNFRSF17, TNFRSF18, TNFRSF19, TNFRSF1A, TNFRSF1B, TNFRSF21, TNFRSF25, TNFRSF4, TNFRSF6B, TNFRSF8, TNFRSF9, TNFSF10, TNFSF11, TNFSF12, TNFSF13, TNFSF13B, TNFSF14, TNFSF15, TNFSF18, TNFSF4, TNFSF8, TNFSF9, TOR2A, TPM2, TPT1, TRAF3, TRH, TRHR, TRIM22, TRIM27, TRIM5, TRPC4AP, TSHB, TSHR, TSLP, TUBB3, TXK, TXLNA, TYK2, TYMP, TYROBP, UBR1, UBXN1, UCN, UCN2, UCN3, ULBP1, ULBP2, ULBP3, UMODL1, UNC93B1, UTS2, UTS2B, VAV1, VAV2, VAV3, VCAM1, VDR, VEGFA, VEGFB, VEGFC, VEGFD, VGF, VIM, VIP, VIPR1, VIPR2, VTN, WFDC2, WFIKKN1, WNT5A, XCL1, XCL2, XCR1, ZAP70, ZC3HAV1, ZC3HAV1L, ZYX
Column: Table2.XLS-immport_data-Symbol
Caption: Click here for additional data file

Genes (16): CCL19, CCR7, CD19, CD1E, CD22, CD28, CD3G, CD40LG, CD79A, CD79B, CYSLTR1, HLA-DQB1, IL16, IL7R, PRKCB, PTGDS
Column: Table2.XLS-immport_analysis-immport验证
Caption: Click here for additional data file

Paper: PMC8899515 (part 2 of 2)
